Paper: PMC5542689
Gene lists read by software from the paper's tables and supplementary files (Rummagene). Names were converted to human gene symbols, whatever the organism studied; row order is not kept.

Column: ppat.1006477.s002.xlsx-DNA_replication-protein_comment
Caption: a trend towards <1 (five of seven HR genes, seven of eight NER genes; **S2 Table**)  Tm/T read ratios (see S1 Fig) for T. brucei genes are shown in 10 worksheets, which correspond to a number of named functional classes; tritrypDB gene ID and annotated product descriptions are provided, as well as functional commentary.(XLSX)  Click here for additional data file
Genes (12): ORC4, POLN, MCM3, MCM9, MCM8, MCM4, MCMBP, MCM2, MCM10, MCM5, MCM6, MCM7
